Gene lists read by software from the paper's tables and supplementary files (Rummagene). Names were converted to human gene symbols, whatever the organism studied; row order is not kept.

Genes (24): ABCA4, ATP1B2, BEST1, CDHR1, CST3, CTSD, CTSS, DAPL1, FADS3, GPR75, MERTK, MPP4, NETO1, NPVF, RBP1, RDH12, RGR, RLBP1, RP1, RPE65, SGIP1, SUCNR1, TRPM3, WDR17
Column: 12017_2015_8342_MOESM1_ESM.pdf-0-Unnamed_1
Caption: Supplementary material 1 (PDF 1193 kb)

Genes (9): ABCA4, CTSS, DAPL1, GPR75, MERTK, MPP4, RBP1, RPE65, SGIP1
Column: 12017_2015_8342_MOESM1_ESM.pdf-1-Unnamed_0
Caption: Supplementary material 1 (PDF 1193 kb)

Genes (14): ATP1B2, BEST1, CDHR1, CTSD, FADS3, NETO1, NPVF, RDH12, RGR, RLBP1, RP1, SUCNR1, TRPM3, WDR17
Column: 12017_2015_8342_MOESM1_ESM.pdf-2-RBP1
Caption: Supplementary material 1 (PDF 1193 kb)

Paper: PMC4419162
